Paper: PMC9297641 (part 50 of 92)
Source: Rummagene, which extracts columns of genes from supplementary tables. Genes are given as human symbols even where the study used another organism, and not in the table's order.

Column: 12920_2022_1306_MOESM3_ESM.xlsx-GO_gene_sets_used_in_the_GSEA-Unnamed_121
Caption: Additional file 3. GO and KEGG gene sets used in the GSEA
Genes (1111): CAMTA1, CTSC, CXCL9, DYNC2LI1, SEMA5A, CAB39, FREM2, LGALS3, GOSR2, ELOVL4, VIM, TUBB2A, LEMD3, ANGEL1, TFAP2A, XRCC3, TIMP1, HSD3B7, FOS, ZNF81, L2HGDH, NEDD8, PKD1L3, TUBB3, SOCS1, TEK, LLGL2, CCL2, PIK3R2, GCNT2, TRIM49, CEP135, NOTCH2, ATM, LHX1, PAWR, BOK, STAM, NOTCH1, INSIG1, GPX7, HMBS, RUSC1, ALOX15, TNKS2, C3, PPP5C, DLD, CXCL12, CDH23, CLASP1, CDCA8, PGK1, RPS28, ITGB1, DNAI1, CRX, NDUFB8, SS18L2, SMAD3, SLC13A1, PIK3R5, HPRT1, KATNB1, HDAC1, PEX3, TBX3, ARSG, STAP2, GNAO1, BUB3, KRAS, PSMD12, IL6, TMF1, NCOA1, MADD, SMG7, ADM2, RHOA, NPC1, B2M, MSN, TOP2A, ARX, GLS, TMEM97, ITGB1BP1, L1CAM, PEX6, GJB1, POMGNT1, CHRNA6, SPP1, MUC1, RELA, SYP, NRAS, ELOVL6, DMXL2, IL12A, GPT2, PLP1, ZNF276, ZDHHC17, IFT172, KIAA0319, MAP3K12, CCL19, GALNT11, CD36, HOOK1, MAD2L2, ALDH1A1, MRPS18B, RALA, SENP6, OR4S1, PIGW, PPP2R5E, WNT1, USP1, RSPRY1, RPL5, PTBP1, NFKBIA, AURKA, AMMECR1, HSD17B4, CAST, RSRC1, CD34, BRSK1, BCL9, PSMA1, IL6ST, RAB11B, MICB, PTTG1, PGAM2, PPP2R5B, FANCM, BRIP1, MTHFR, GTF2H2, ANXA2, RYR2, PPIB, LUC7L2, RCE1, TRIM2, PQBP1, CCL16, SYT7, SDHA, LRP6, DBNL, FTSJ1, ANXA3, TTC8, KCNK1, SLC35A2, AGPAT2, NR1H2, P2RX1, ATP6V1G2, SLC24A4, TRPM2, TGFB3, PRRT1, TJP2, PDK2, SLC25A5, STK11, SDCCAG8, CRKL, GLRX5, GATA2, RAPSN, PDGFRB, OR52E5, DLX4, RUNX1, PTK6, IREB2, GPR65, TKT, INPP5A, TMEM67, SCARB1, PEX7, VIPR1, ENPP1, RNF43, ITGA6, TAL1, GMFB, SGCA, MYSM1, GNAZ, RPS15, NXF2, ALDH8A1, ASRGL1, PIGA, VPS13D, STX11, SLC2A1, TWIST1, MTHFD1, WNT3, OTX2, DPYSL5, GNAI1, TRAIP, NTNG2, RTN4, LOC102724197, NOS1, NSUN2, GNAQ, TRIM23, BCOR, SGSH, FMNL1, IRS1, RNF34, CLTC, COLQ, SNRPN, ARNT, ANAPC1, AEBP1, PSEN1, GDI1, PI15, ZNFX1, COL2A1, GNPTAB, GAS2L2, CLPB, ALKBH1, RRM1, FAM3B, LAMC1, TRIM8, HSPA5, GOLPH3, HLA-DRB3, RPS21, PREPL, DGUOK, DNAH17, SREBF1, RIT1, FLNA, LAG3, LRRFIP1, ABCG5, DES, NUP107, AQP1, TGFBR2, BCS1L, PPARA, EIF2S3, PSMA7, MAFB, AHSG, ITPKB, RDX, BIN2, WRN, ASNS, FH, AP1M1, HEXB, SNX12, NPY2R, FANCG, OR51D1, CDC42, DAG1, XBP1, TPM2, OFD1, RPS4X, MYD88, PPM1A, CDKN2C, BUB1B, TSEN34, ZNF580, ATP1A3, CCDC28B, PSMD2, RAB11FIP5, RBBP8, KBTBD2, ATF6, GAPDH, PDE4D, VPS13C, RET, DCHS1, HFM1, DUSP16, BGN, HSP90AA1, USP9X, ALG12, ARFIP1, EHD3, IL4R, ATP8A2, C1S, MYH7, HCCS, RBM20, RPS6KA3, MAPK1, TNRC6C, GABRA6, TIMM10, FOXH1, IFIT1, BID, CCR2, PAK1, FRZB, NSD1, PARP10, ARRB2, GUSB, TRPV4, PRNP, SMO, TNFRSF14, PALM, IK, GOLGA2, BMP5, LRRK2, GPS1, ANAPC13, NOX1, LMO2, METTL4, DOCK6, MAF, SHH, CRTC1, IL10, NFASC, NTN1, RPL21, XK, AP3B1, GCM2, NF1, ANAPC4, SEMA4A, CD40LG, MME, KLF5, PKP2, HESX1, CTDP1, PCBD1, RARRES2, CNKSR2, RETN, ADIPOQ, PER2, POLR1C, MAP2K2, SNCA, SEMA7A, SSH2, MECP2, MSX2, BRCA1, FOXC2, BAX, ITCH, FASLG, ERCC3, ITGAV, LIPA, PAX2, PIGC, SPTB, BRCA2, ANK3, PARD6A, IPO4, RPS13, EED, SMPD1, PTPRK, RNF125, PDE9A, PSMF1, SLC12A5, LAMB2, CACNG5, PFN3, PPP1R10, TRIM5, MPPE1, MMP1, PRDM8, NRG1, EXOSC4, PLXND1, USP7, APTX, ACVR1, DDOST, PRMT1, TRIM46, BIRC3, SPI1, GBE1, CCL21, USP36, PDE4B, ZSWIM6, FZD7, NUCB1, ELN, HMBOX1, SCARB2, FDFT1, WAS, EXOSC9, TESC, SLC24A1, UNC13A, GPAA1, RRAGC, JAG1, HCFC1, SP1, SLC44A2, TRAF6, CD96, PDZK1, VGF, TM7SF3, SLC3A2, USP14, MEF2C, LCMT1, ETFDH, VWF, C1GALT1C1, ZNRF3, TSEN54, SLC27A1, MERTK, SCT, VHL, POU3F2, ISL1, CD4, FOLR1, IFT81, UNC45A, NAT8, SLC25A19, KCNAB2, DNAI2, SLC1A2, INS, RPS3A, PLAA, IFT88, CEP57, TRPM4, IDH1, USP8, NOS3, SNAP25, AKTIP, PICK1, TMEM38B, PISD, RIF1, CYP2W1, NPTN, CHMP2B, SH2B1, STEEP1, S100A9, SMARCC2, HDAC4, LATS2, TCF4, ARHGAP5, MYOC, CBL, POM121, FBXL4, PIK3C2A, RPS15A, SLC35D3, SERPINA4, CACNA1A, FANCD2, CAV3, DOCK7, RAB3D, IDS, HS3ST3A1, DRG1, PHKA1, ZNF658, BMP7, NUP188, NPHP1, NDP, PLCG2, RIPK1, GPR27, NOG, FAM20C, XYLT1, TRIM14, EPOR, COG8, ITGA1, DMPK, TREM2, MUS81, SLC9A1, KDR, MKKS, DNAJB9, TP53, MPO, ACTB, EPB41L5, NONO, MRPS25, LCK, ICA1, NANOS3, TOE1, CNIH2, TACR3, PLA2G4A, MAPK10, DACT1, JARID2, MYLK2, RPS7, PTPN11, SKI, PRKAR1A, GCH1, GSN, PIAS2, SLC6A1, WNT2B, EVC2, RASIP1, DDX3X, KPTN, RPS26, BCL3, SORL1, LRSAM1, OSTM1, SRI, LIF, BCL6, ARID1B, MTMR10, TPM4, S100A10, NEK2, SLC13A5, EFNB1, DNASE1L3, FBXW11, TTR, PHB1, ARAF, RBX1, OR10G7, IFI35, ZDHHC8, SMARCA4, SLC9A9, ALDOA, TACC1, FAT4, FLCN, HMGA2, SPRED1, BNIP3, AGTR2, VCP, BLOC1S3, TTC12, BAG3, MIF, CNTNAP1, PNKD, VIL1, OAT, MAPK13, SMCHD1, RGPD1, AQR, SLC2A3, WNT7A, RAD51, ROCK1, LRRTM3, PSMC5, TRAF3, SP100, PLEKHM1, ACP1, SLC4A1, PYGO2, NCOA6, SYK, RFPL1, NMD3, TOMM22, ECE2, SOCS2, IRF6, G6PD, VCL, IFNA14, PLOD3, GPR15LG, HPS4, CCL23, LIN7C, FLNB, TNFSF13, VAMP1, TLE4, SMN1, C1QBP, NHLRC2, PPP2R3C, CRLF1, ZBED2, MTCH1, NEFL, APC, TMTC4, P2RY12, IFNG, ATP2A2, EPC2, RPL36, B4GALT1, BLM, IARS2, PDHA1, C9orf72, RPS12, B3GAT3, MPV17, GGPS1, DLG4, MEF2D, VKORC1, DVL1, ACACA, LAMA3, IDUA, FBN2, DNMT3A, PCOLCE2, SMAD7, PTEN, ST3GAL1, TTC7A, HMGCL, CUL7, YARS2, ARF6, PSMA5, ELL, TAF7, PKP1, IGF1, EXOSC2, TOR1A, HDAC8, ITGB3BP, ITGA2B, CAMK2B, NF2, BMPR2, KCNMB4, FOXP3, HPS5, MYLK, VPS4B, DNAJB11, GRIN2B, NADK, EHF, POP1, F11R, RPA3, IL1RN, TPM3, DNAJA3, TAPBP, PTPN22, TPRKB, PAK3, UBE2N, RAB14, CRELD1, GPC3, FER, CD86, RRAS, LRP1, GFRA2, RABL3, SLC11A1, GNPAT, CXCL6, RNASEH2A, PRKD2, DYRK1A, CLCN4, P4HB, NUP37, GPR68, VANGL1, LGMN, GBA1, GTF2H5, GNA11, FUS, POR, SNX5, DUSP26, PHGDH, RHOB, RPS19, FTO, CACNA1D, F8A1, PYCR1, PGAP1, MBTPS1, PRKAA1, AUTS2, KRIT1, DNAJC6, GNB3, PMM2, PLA2G4D, PML, BMP2, YWHAE, KHK, MBTPS2, WIPF1, GLA, PPP1R9A, SLC25A24, LYN, JAK2, VAMP2, TMSB4X, VAMP4, GRIN1, RAD17, TNFRSF21, NCF1, NDUFV2, TPCN1, RAB3B, SIGLEC12, RICTOR, OPA1, RBM8A, TOR1B, MLH3, IL7, BICD2, TBK1, RAC3, MRAS, HPGD, FGFR3, RAB8A, LAMA2, GNAS, PIGT, PDP2, TAF5L, APOA1, ODAD4, CASP8, SERPINE2, TGFA, GDNF, OGDH, PARS2, MMP11, MRPL35, ST3GAL3, TBCD, PIGY, PSMD1, ATP1B3, DMAP1, CD14, TERF1, TSPO, TAF13, ITGA4, NNAT, NAGA, MINK1, XRCC2, MYO1D, BCKDHB, ABL2, PPP3CB, LIMK1, TMEM14A, RAB23, COQ2, IFT20, PPP3CA, ZNF692, GPC4, SIRT1, OR52N2, CYBB, WNT10B, PREX1, KCNJ2, SATB2, HBB, CTLA4, SOX10, ITGB2, OR7G2, PTPRN, CUL4B, WDR35, ATP6V0D1, PRKAR1B, PIGL, RFK, MTRR, YWHAG, PPP1CA, SIN3A, GPM6A, MAFF, TNFRSF13C, PGM2, TRNT1, OBSL1, ACADVL, ZFAND1, CACNA1E, PPP2R2B, PBX1, HNMT, AOAH, RPS6KA5, BMPR1A, INPP5D, NDUFS7, RNF180, PSME1, SMARCD1, TRIM21, SLC9A7, ATP6V1E1, EEF1A2, DENR, MKRN3, PSMB8, ATG5, SPRY4, SMURF1, POLRMT, AKR7A2, SLC10A7, STX7, TBXA2R, FUT4, PSMD5, ZNF41, ZNF408, BIN1, SHOX2, SLC34A3, PIK3CA, ABCB11, TSLP, TYMS, NTRK1, PORCN, ZFYVE19, LTBP4, GATA3, VAC14, HIP1R, NFKB2, PRELID1, NR1D1, WASL, AFF4, UBE2T, B3GNT4, PSMD8, SLC39A8, VEGFA, CTBP1, PRTN3, TAF1A, RPLP0, BCL2, PPP2R5A, SLC17A5, IMMP2L, ABCC9, TAF12, NFIX, PPIA, PLTP, POLR1D, CDK10, SYNJ1, ARID4A, WNK1, PAF1, STAR, GNAI2, LRPAP1, UBB, P2RX4, TBC1D23, ERLIN2, BAZ1B, ZRANB1, PLOD2, PRKCQ, MAN1B1, DPM1, VPS33A, APP, TYROBP, HSP90AB1, LINS1, SCN1B, RPL13A, HOXB4, FBLN5, TSR1, TAF1, CEP152, MORC3, CCT3, TBX19, CALM3, STAT5B, PEX1, HNF4A, SERPINE1, RUNX2, CACNA1B, ACP5, FRAS1, CLCN7, IFIH1, ETFA, CA4, JUN, PLXNB2, CLIC2, HSPD1, WFDC11, RAP1A, FGF23, MAP1LC3C, CCDC40, KIT, MCL1, ADARB1, HDAC9, RGS4, RBM10, SAMD9, CD44, NME2, ANTXR1, SFRP1, SERPINF1, CCND1, NOX3, TGFBR1, CPNE1, BDNF, ZCRB1, UCP2, MBNL3, ENG, EHMT1, CALM2, SPHK1, GK, TARDBP, PRKCG, GSK3A, TF, DGCR2, PIK3CG, HLA-B, MEN1, NTF3, DOC2B, COL7A1, ELOVL1, SEH1L, PRKCD, GSR, KCNIP2, COL5A1, CDC20, IRAK1, BACE1, KIF24, ZNF568, SERPING1, HLA-DPA1, LIN7B, LSM7, PLD1, PF4, TRPS1, FBN1, PLS1, CD1D, GALNS, AAAS, PPP2R1A, POLR3A, SOX4, GABRD, CSF2RA, TFIP11, TSPAN7, IL5RA, SDHB, WDR24, RYR3, FANCL, PSMD9, LAPTM4B, PLXNA3, DNMT3B, HOXB7, ERCC6, RAF1, DONSON, PSMC2, ZBTB16, CYP27B1, KLHL8, PMAIP1, MXRA5, RPL22, BRD4, TNFRSF1A, AIFM1, NPM1, WIPI2, PPP2R5D, RPL11, PSMA6, DLEC1, KCNQ1, CAPN13, ERGIC1, MESP2, DTNBP1, VCAM1, NLE1, KCNN4, LRP10, SLC7A7, TPM1, TSC2, IL12RB1, TINF2, YTHDC2, DISC1, MECR

Column: 12920_2022_1306_MOESM3_ESM.xlsx-GO_gene_sets_used_in_the_GSEA-Unnamed_122
Caption: Additional file 3. GO and KEGG gene sets used in the GSEA
Genes (1085): SLC30A3, GATA3, SRF, MYC, KNTC1, FGD4, MIXL1, SAV1, TGFB3, MOXD1, NTF3, OPRD1, DOC2A, NDUFA9, SEMA5A, SYNGR1, SPTLC2, PIGG, BUB3, POU5F1, PSMD7, ATP2A1, ECHDC2, RBM10, PTPN1, HS3ST2, DYRK1B, PITX2, PRKAR2A, FAM3A, CELSR1, NUMA1, IL12RB1, NRAS, MAP3K5, TWIST1, NR2C1, PORCN, HLA-DQB1, NRBP1, GNAI2, MTAP, ACTB, INPP5B, PSME2, MAP3K7, ATP13A2, COL18A1, TFAM, LEP, PHPT1, ARL2, HSPA1A, ASL, CACNG8, MECP2, ATP2A3, TOR1B, INSR, MYH3, DOCK8, SH3BP2, APOA1, ITCH, CCNA2, PRPF18, PTPN20, FPR1, VDR, LRP8, CALM3, USP33, VPS4A, SLC35A2, ELL, IDS, RPS24, PPP1R15B, VCAM1, CHMP4C, GJB3, CAT, SNCA, YWHAH, MTX2, RIF1, RBM12B, COG2, CPT1C, P2RX3, CDH23, ARF3, MTG1, CD46, ASCL1, PHACTR4, MYH9, MYL4, CMTM6, TRAIP, TERF2, ZCCHC3, MPZ, CLEC4G, COPS2, KIF20A, IRS2, MKRN3, IL21, TRPC4, ITGB1BP1, GABRE, ZNF304, MIF, MAP1B, SNX10, AMBP, CLSTN2, RPS13, IBTK, DCTN4, ITK, ARHGEF11, APH1A, EXT1, RPL11, TNC, MCFD2, DTNBP1, GABBR1, ZNF365, HK1, HOXB7, DIABLO, PDIA3, KCNK10, SNRPN, CHRNA10, CBX4, GRIN2B, MYLIP, MBTPS2, FRMD4A, SIX4, LAMB3, CHST7, PARD6G, POLG, SLC25A1, BMF, SLC1A3, DCHS1, PKP2, BOK, POMT2, RERE, NUCKS1, SCARB1, ZNF326, YY2, TNFRSF14, PMM2, FFAR3, WDR81, ANGPTL4, CXCL12, SMARCAL1, NPM1, STX7, ARRB1, EEF1A2, PKD2, ULK3, CD74, HES5, SLC5A2, CDK10, PAX1, SLC4A5, LGALS3, TNFSF8, RAD21, ALDH1A2, SLC39A13, SOS1, HERPUD1, TOR2A, PSMA2, ACTL6B, KCNAB2, MEFV, SIN3A, IL11RA, LAMP1, MCOLN3, WNT1, RPS14, TIPARP, CENPF, TRIP13, C5AR1, TRAF3, NCOR1, MYL2, NUCB1, CACNA2D2, GUCA1B, TMEM80, PIGF, FGFR4, PRKCZ, RFPL1, KLRC4, RPS20, GMPPB, FANCA, SETD1A, CHORDC1, KCNK4, NPTN, PPP1CA, DLEC1, PSMA7, B3GALT6, COL9A3, NUS1, TNFSF4, BTBD1, PNPT1, PRRT2, RBBP4, AAAS, RHOC, SOSTDC1, UBC, PARS2, FCF1, IQSEC2, ATP2B1, SLC9A2, APOM, TRAF7, MORC2, GPC3, PPT1, CD40, WNT5B, ADCY6, C4A, WAS, GFRA1, ASPSCR1, RGR, IMPACT, PIN1, ETHE1, C12orf57, EPM2A, SPOP, RGS10, RFXAP, PIK3C2A, HNMT, BACH1, LCK, TIMP2, TYMS, NRP1, DOC2B, PLVAP, XYLT2, RPS6, PAK3, DLD, PHKA2, TGFB1, CA4, SLC15A1, TRIP6, IL15, KL, RPS15A, RFWD3, MEN1, BIK, ATRX, UBE2T, CIC, NCKIPSD, SLC26A2, CDH1, TNF, PRNP, PPM1A, MACF1, CCL5, SLC12A6, LRP12, IL6ST, ACTG2, HSPD1, BBS9, SCN5A, ACP5, ARF1, GPS2, CHMP2A, IKBKB, CHRNE, SCP2, COG8, INPP5E, GCC2, GATM, ACACB, ZDHHC5, NR4A2, ALG12, TCF4, TOP2B, PPP1CB, ELL3, OR51F1, CCL21, STK24, TRIP11, KLC2, ARAF, TNFSF14, GDNF, ERLIN2, MADD, PPP2R3C, MAFG, PLS3, PIAS1, FGFR1OP2, AIPL1, CSPP1, UBE2W, HECW2, BCORL1, ACVR1, TUBB3, PEX5L, NFIX, FAT4, ANXA6, PSMF1, RB1, CUL7, CCL19, EGFL7, RELA, PSMD2, PEX11B, GATA4, SOX10, GUCA1A, ATP1A1, ZMPSTE24, RBBP5, CANT1, VAC14, IL6, ANTXR2, LIG4, VGLL2, TYW2, SOCS6, TYROBP, TCF7L2, ALK, SYCE1, ARL3, SBDS, PLA2G6, SLC13A5, SMAD7, GAS2L2, CBL, S100A8, QPCTL, MAS1, RALGPS2, SREBF1, WDR12, POMC, PLXND1, VCP, GART, F5, FYTTD1, CDC42, KCNE1, MUC2, FANCD2, TBP, TBC1D23, LMX1B, NAGLU, POLD4, APOC2, OR52E6, RYR3, CD96, NONO, PTPRG, IGFBP7, CASP3, PRKAB2, PDE4D, NCF1, UBE3A, COLQ, LIMA1, ZNF185, MDH1, AP1B1, RND2, BTC, TALDO1, FUT5, CYB5R1, CACNG4, EIF2AK3, CAPN3, PRKCD, SMARCA4, POLE, CROCC, TRAPPC4, WNT2B, SMARCD1, OR8A1, GNS, ALDH6A1, KCNQ2, TFE3, MSN, RHBDF2, NEU1, SLC11A1, PSMC3, TAF9, NCSTN, SPTBN1, PAFAH1B1, IGF2R, OR4X1, SH3GL1, EVC2, TRPC1, NR0B1, GNAT1, RPS28, REXO2, COL5A1, POU4F1, PAK1, IRF6, SPG7, DLL1, EHD2, AIRE, ATP6V1E1, NUBPL, SMPD1, ABCE1, CHPF, RPS4X, ITPR1, DEGS1, ABCG1, PFKFB2, LIPE, OPA1, SYNJ2, BID, DONSON, STAG2, GK2, GPT2, CACNA1D, REN, SMURF1, RYBP, SNIP1, RCC2, EIF2AK4, SKIL, FHL1, KIF15, SPO11, DHX38, GAPDH, DLST, VCL, ABCG8, PKP4, PRKCE, KIF13B, NSD1, SLC10A7, MTDH, OR52A5, PSCA, KYNU, OR7G3, MUSK, CACNG5, MMP14, HDAC2, AP1G2, HBB, DHDDS, LEF1, ATF4, ALDH3A2, EXOSC3, SLC25A27, CEP57, CHMP2B, BCR, TRNT1, HSD17B8, YWHAZ, NEK8, PPP3CC, TRPS1, ZFP36L1, TPCN1, DHRS3, AIFM1, JAK2, ERCC4, ITGA3, AMIGO3, ZIC2, HLA-DRB4, RIT1, MUC1, ZSWIM4, ABL1, IFT74, UBTF, LMAN2L, RPS6KB1, PRKAR1A, RFXANK, PAX8, KCNMA1, STAR, PRTN3, HIF1A, MYOT, GLA, OGT, CDKN2B, CEP135, NPC1L1, PGK1, FLNB, NANOS1, TP53RK, RPL27, GRIN2A, CAV3, FES, FBXO4, ANTXR1, MFN2, ZBTB20, TRIP4, ACOX2, SKI, SMO, SEMA5B, CRADD, AQP2, ARHGEF5, PDK4, P2RY12, FAS, KCNJ5, SMC3, PSMC6, ZFYVE26, GABARAPL1, TBC1D22A, NTNG2, NR1D1, HERC6, PIK3CG, ZC3H12A, PEX5, PIGQ, COMT, LAPTM5, BMPR2, AUH, PSMD9, NEK2, KLF13, NDUFB11, GTF2H5, COG1, GTPBP4, MPO, INPPL1, DLX4, ZNF207, PFN2, PSMD3, MME, SMAD4, CCT3, FCHSD1, TIPE3, TRPV6, BBS1, DPM2, RYR1, SYNJ1, C3, PGLYRP1, TRAF6, SLC7A9, FTL, NR2E1, ESPN, TSEN2, ZAP70, HSF4, RGS2, ANXA1, FGF3, RANBP10, TOP1, CD36, ATP2A2, MAN2B1, TNFRSF1A, ADIPOR2, SERPINA1, CLTC, SERPINF1, MAD2L1, IL18, BRIP1, TUBB8, GDAP1, SSRP1, PRKCG, CALCR, HMGB1, RUVBL1, NOTCH1, STXBP1, GPM6A, SERPINB5, TTR, MTHFR, SH2D1A, CDC40, CLTCL1, GBA2, ITGA2, MLH1, RTTN, HSFY1, GSN, TGFBR2, ATP1B1, EPGN, GNB1, RHOBTB2, HSPA8, GATAD2B, SPTA1, TAC3, COLEC11, BLM, SRY, TNIK, GRIPAP1, OBSL1, NIN, NPC1, LARS2, MRPL42, CHMP6, RNF113A, SLC6A6, PEX7, KDR, CACNA1A, RPS6KA5, RTP2, NOS1, TAF1, TCF3, THADA, RRAGD, PHEX, CAND2, FEZ2, SLC35H1, MAD2L1BP, RAB18, LATS1, RBMX2, RAD51, BMP2, IFNA16, RPL14, NR3C1, BRPF1, ATP6V1A, MAPK1, ATP6V0A2, PDGFB, SLC9A1, BRD4, ABCC6, RAPSN, FADD, TREM2, TRIM34, AKT1, SDHC, SLC2A4, AHCTF1, CD19, OCRL, FANCC, PRKCH, PDE6D, CPLX4, PSMB1, TRMT1, STK3, SLC38A2, ATXN3, AMMECR1, SLC4A1, IL21R, RNASEL, NBL1, DYNLL1, SATB2, TM7SF3, CDC25C, UBE2B, CCNK, NGFR, PPP3CA, MYB, GNAS, SSR1, KEL, SUPV3L1, PEPD, KCNB1, POT1, HCCS, DPAGT1, PRKAA1, PNMT, SETX, IDUA, ICAM1, CHN1, HSP90AB1, STK11, FLNA, TRIM23, PKP1, TLX2, PUS7, RPL5, UBB, CLCN7, MYO1C, RNF6, CBX2, EHD3, RUNX2, LRP5, SRRM2, TTN, GSR, CXCL6, GNAQ, ERCC6, MAT2A, FILIP1, WNT11, IFITM5, IFNG, SHROOM4, GTF2IRD1, GNPTAB, TNKS, PCDH12, BRAF, USP8, GCH1, OR51E2, RRAS, CNTN2, JAK3, FUT8, TWIST2, PPP1R12A, CDC14B, PSMA6, LRRTM2, B3GAT3, AVPI1, NBN, GPR37, SRC, GNA11, FANCF, ZDHHC9, TIAM2, HOXC4, CHRNG, LETM1, USP47, SLC11A2, HTRA2, APOA2, IGF1, CDCA8, BMP7, PDHB, TNFSF9, PNPLA2, MTMR14, ATP2C1, HOXB1, SLC8A1, FGD3, ABCC2, WT1, UROS, CXCL11, AEBP1, DLAT, TF, SPIRE1, RNF125, FOSB, PXN, ARF6, FBN2, SDCBP, SLC26A11, PHOX2B, BAD, SDCCAG8, CALM1, POMGNT1, DAZ2, TIMM9, ZSWIM6, FFAR1, PBX1, BAG3, CTNNB1, NOTCH2, HLA-DRB1, TBL1X, NTRK3, SLC25A12, REEP6, GLI3, LAMA3, PTEN, FBXO6, ACTA2, NSUN2, TMEM108, CRISPLD2, FRMD5, GTF2E2, PDPK1, BMPR1A, UBE2A, EIF2AK2, GDI2, LSM1, PRKAR2B, ACADM, PHYH, PPP2R5B, CLIC5, XRN1, CAPG, DHX37, PSMD10, ARHGEF2, KRT9, RPS6KA3, TRIM32, BTK, BCL6, DGUOK, IL7R, SHARPIN, SIRT7, GABRA5, XPO5, PMS1, IL2RB, ALDH7A1, RUNX3, HGF, IREB2, CDK8, ELOVL1, NAT10, COL1A1, RPS27, ITSN2, BCOR, METTL5, MX1, NTN1, CD9, TARBP2, GOLGA3, MTCH2, CYP17A1, UXT, NFKB1, WNT2, FDFT1, FBXL4, CDK5R1, KIT, ITPKA, PPP2CA, GSK3B, EFNB1, RAB11FIP4, CD247, TNNT3, MAD2L2, HLA-DPA1, PIK3R5, BCAM, BRWD3, RUNX1, SLC39A8, MDH2, PYGO2, ABCD1, LLGL1, XRCC4, NDUFV3, SPTBN5, PLEKHM1, KRAS, PLAG1, RECQL, GRIA2, TP53INP1, SLC2A1, CAV1, CCL25, TP53BP1, SYP, PDK3, GREM1, WIPI2, YARS2, ALDH2, IQCB1, HMGCR, ANPEP, SH3BP5L, PIK3R1, SORL1, EGLN1, ATP6V0A1, SP100, EXOSC10, RPS16, PSAP, HLA-DPB1, CBFA2T2, SLC25A4, GLUL, HLA-B, FZD2, ANKRD17, LAMP2, ST3GAL4, TNFRSF19, MED25, RNASEH2A, MSR1, MRPL47, GHSR, GATA2, BAZ1B, USP9X, HSPG2, PPARG, FZD1, PDHA1, NXN, ARHGDIA, NOX1, ANGPT1, XBP1, PINK1, SMARCB1, BCL9L, PCBP1, NDUFV2, BRCA2, NUP153, HSP90B1, IRF4, PIGT, PPAT, BANK1, PPP1R9B, P2RX7, BMAL1, ITGB3, CD22, PSMB9, PHIP, DNAJC3, COG4, CA6, SENP3, UBE3B, GYG1, PIK3CA, PIGS, RPLP1, HCLS1, GHRL, IGBP1, POLA2, TRPM4, ITGA5, CD1E, CDT1, LAMA5, PARVG, DMPK, CYFIP1, UBE2V1, LTBP4, PIGO, LZTS2, ITGA1, NF1, TP53, LIPA, GSTZ1, MMAA, GPR179, IGHMBP2, STAC2, COL13A1, P2RX5, PRDX1, IRGM, RAB11A, LFNG, NEIL2, ZP3, BANF1, RNF169, MAPK3, HEG1, CAMK2N1

Column: 12920_2022_1306_MOESM3_ESM.xlsx-GO_gene_sets_used_in_the_GSEA-Unnamed_123
Caption: Additional file 3. GO and KEGG gene sets used in the GSEA
Genes (1096): TRPC6, SLC16A2, APP, KRAS, SNX19, PTK2, CDC14A, UBE2D1, IL10, CEP135, USP47, PDGFRB, KLHL27, SLC25A42, P2RX7, RORA, RRM2B, ODAD4, MAS1, HSD17B4, TESC, PMPCA, TEX12, MN1, PDK3, TAF1, YWHAE, CCL20, SCRIB, GORASP2, TRIM74, PHKB, HBB, FKRP, LEPR, ITGA2, MFGE8, HYAL2, PRKCI, NUP88, KCNQ3, SOX10, CLPB, OR4K2, CLCN4, VPS37B, SLC25A4, UBE2B, MST1, RGS12, G6PD, PPAT, RPS14, OXR1, COQ2, RRAGD, PENK, TNFSF4, SLC25A24, RB1CC1, WDR77, RPS10, PSMA7, BGN, VDR, SLC4A7, IL7, CLEC4D, SESN2, PDK2, STAR, MKKS, MADD, HLA-G, FGF3, FFAR3, GFRA2, FGF13, CAPN3, MYD88, KISS1R, TCF12, KALRN, SPN, ATP7B, MBTPS2, HLA-B, PSMC4, RPL27, METTL5, BAZ1B, PANK3, CD3G, KCNMB4, HSPD1, PAK2, AGTR2, ANKFY1, SIRT6, SDHB, NUP54, ARHGEF10, TRNT1, ALDH1B1, HAVCR2, CHMP2B, ARHGDIA, SHH, MYO18A, GSTP1, FASLG, CBX2, HDAC6, BMP2, WNK1, CACNG4, LRP5, TUBB2B, CACNA1E, DVL1, CANT1, SGPP1, OSGEP, MRPL3, TIMP4, BIRC2, POMT2, CD74, C4A, UBE3A, PSMA3, SPIB, HMGCS1, KPNA2, SLPI, IDUA, PYGM, CACNB3, VAPA, RPS20, MCC, RHOG, CLN5, RPS6KA5, FUT8, TPH1, CD47, RGR, SOX8, NR3C2, TNR, NRAS, MNAT1, C5AR1, TCL1A, TRIP11, GAS6, NGDN, PSME1, ITGAM, GBX2, DHX29, PQBP1, PROK2, SOX18, SRY, SLC13A3, PSMB10, FGA, LRIG1, PSEN1, CDK5RAP3, HIF1A, HSPA1B, NIPBL, TBX6, TFR2, CDKL3, GDI1, FNTA, B4GALT4, DICER1, KLHL7, MBTPS1, PCNA, SYT3, KATNB1, TJP3, UCP1, YY1, RIF1, IFT140, BCORL1, TRHR, NPPA, SPINK2, SLC26A2, TSC2, CCNK, TGFBR1, GBA1, ANXA6, CEP57, LAT2, NEO1, ATP11B, ALOX12, SOX4, RPL5, FYN, BUB1, CCDC40, FANCC, WNT2B, ABCA4, HK1, ATP6V0A2, ATG5, TP53, PPFIA4, RNASEH2A, PPM1B, LDLR, FFAR2, SNAP23, MDM2, MTDH, RAPGEF1, RPUSD3, MRPL13, CDH1, CTTNBP2NL, MICAL1, ACADM, ACR, BRCA1, GSK3A, ODF2, ARHGAP17, MRPS7, CBFB, CACNA1H, LILRA5, PYGB, PANK2, CNOT6L, BARD1, TRAK1, EFHC1, MCPH1, RPL11, RIGI, NDUFA9, DCHS1, CUL7, KLKB1, AP1M1, PEX19, DYRK1A, STK4, NR0B1, KLF4, PPP1CB, TRPM2, CTCF, KIF11, GPRASP1, SLC34A3, MYC, GRIA3, COL1A2, NCF1, OVOL2, PMM2, BCL10, EHD3, JAG1, FANCF, RAB14, STARD3NL, TLN2, ATP2B1, IFNA21, GIT1, WT1, CHN1, XK, FXYD1, CORO7, TAF6, CD63, DNM3, FBXO5, UBE2L3, HOXC10, PFN4, GATA3, PSMB4, BAG3, GRSF1, RNF31, OR5D16, BRCA2, SPTBN4, PAX8, NOS1, VPS11, IL1B, GSS, GNAS, MX2, WDR74, CD34, KCNJ8, CLDN6, RPS27A, HLA-DRB5, MMP15, PIGM, ASNS, ST8SIA3, CYBB, AQP3, DCP1A, SERPINB6, RPS3, IKBKE, EML3, STXBP2, ANAPC1, HOOK3, PKNOX1, NONO, DES, PFKFB3, SPTBN2, GCA, LYZL6, NADSYN1, PTPN11, PARL, TGFBR2, PLA2G3, ARG1, SLC9A1, CHD8, HCRT, PRKAG3, SYMPK, SCNN1B, YTHDF3, ANK1, NSD1, ARF6, FAT4, GNPAT, EIF2AK3, NF2, RPS6KA1, PRKX, GABRD, RNF6, AZGP1, RASGRP1, EIF2S2, LIMK1, MASTL, EXOSC3, CPNE1, PPP1R3A, GLUD1, COLEC11, TAF10, RHOA, SMARCA2, NUP85, GRB2, POU4F1, SERPINH1, REG4, APOA1, CCDC47, TRAIP, PEPD, MAD2L2, S100A9, SLC5A3, BUB3, TNFRSF10B, PDHA1, CBL, ZFP36, GRIN2B, RPS6KB1, HPGD, RIPK2, RDH16, HHEX, DNM2, PEX26, ERBB4, PLOD1, DDX46, ABCG1, BECN1, RICTOR, TFRC, WAS, CTR9, GLS2, XRCC2, STAT2, OR51M1, DPAGT1, PPCS, DHX16, PKD2, DNAJC15, SLC15A2, PHOX2B, FIGNL1, FOXC2, SMARCB1, ATP1B1, LRP1, DPM1, TOP2A, RLF, OPA1, SIM1, RPS7, CIC, SIN3A, ZDHHC9, CAMK2N1, ALS2, CXCL12, EHMT1, SRD5A1, ECHS1, NOX1, TRIM21, TIMELESS, IRF7, NUMA1, LMNA, GMPPA, CHMP2A, ACOT11, RHOBTB2, CDH20, FBXO8, ACTB, GABPA, GNRH1, GALNS, WNT7A, ATM, HTRA2, PGM5, PTGES2, NOTCH2, POLG, PCBD1, PPP2CA, XYLT1, AP3D1, MRAP, RPS25, TINF2, ZBTB20, ANXA1, IRF8, SEMA3E, NHERF1, SP100, PDE8B, SPAM1, SULT1A3, SMARCA4, C12orf57, PPP3CB, CHST11, TCF7L2, PMS2, DGUOK, DYNC2LI1, PPARA, PSMD6, ZNF451, MED25, MORC2, GRHL1, LAMB2, STAT1, GPR68, PEX7, FUT6, ABCD3, ASPM, PIGA, PKIB, SEMA3A, SLCO4C1, CORO1B, FTSJ1, KIR3DL2, ATXN2, RAB11FIP1, MS4A3, TRIM17, RNF113A, PLAA, ERCC4, SPTBN5, SORL1, CA2, DDX6, CD200, GALNT17, MUC4, SLC9A3, PPP1R9B, SEMG1, KDELR2, APBA2, FEZ1, PTK7, CBX6, CD40, SNCA, P4HB, ARF1, PRMT6, RABGEF1, PADI6, UROD, MYADM, EXOSC2, NFKBIA, TFE3, PRKCG, RUNX1, TNIK, BRIP1, CLEC4G, MAML2, BTK, CALCA, ULK3, KRT20, CRB2, DLL1, LYST, MAP3K7, PABPN1, MTMR3, BMPR2, LSS, RPS17, ABL1, PELO, NEB, SOD1, HPX, AP4E1, RCOR2, THBD, SPARC, TACSTD2, SLC2A3, PSMD10, KIF4A, WDR19, NOTCH1, TF, ITPR2, CEP290, PPP1CC, PIAS1, MRPS17, GLRX5, ILF3, TEK, MLH3, EEF1A2, PLEKHA3, GLRA1, ERCC8, SMAD3, GNB2, RPLP2, ATP11C, BCL2, LTBP4, RNF146, NR1H2, KIT, PSMD8, TBC1D5, AIP, ARRB1, IFNG, B2M, MDFIC, GNAO1, TAC3, PPP2R1A, TRIAP1, TACR3, SMARCD3, PTCH2, COL7A1, PITPNM2, CCR2, SLC11A2, STXBP1, TRPC1, ZNF592, ESR1, TIPE3, SLC1A4, PIN1, WNT1, MID2, ZW10, SLC38A1, CD163, GABRA2, MVK, ETFDH, RPL23, NPM1, PARVB, HUWE1, SRP54, PPFIA1, PRNP, IQGAP1, KCNB1, MPL, TRIP4, IL6R, NTRK2, PPIL1, IFT172, S100A1, CCND2, TBX20, PRKCE, CERK, HOXA1, MED12, AP4B1, PSMD4, COG4, SERPINE2, PIK3R2, ITGA4, PURB, DOC2A, LAMB3, CDC42, CTLA4, RPS15, APIP, HS3ST1, PRKAR1A, ESPL1, PTPN22, PRKCD, RUNX2, SPAST, ENG, SYAP1, PAK1, P2RX4, CRIM1, PCDHGB1, TREM2, CAB39, PAX2, PSMB1, SFRP1, FOS, HYLS1, MS4A1, IMPDH1, MYO1D, GHRL, MGP, GBP1, HIP1R, PSMD1, LAPTM5, ELN, WNT3, MECP2, AKAP9, FLNB, PTPRM, CRLF1, BBS4, SLC7A6OS, PDCD5, LMAN2L, BID, FGF9, ENPP1, TAF1A, COL4A1, FANCG, RAB33B, MLH1, RPS26, BPHL, PDCD4, MTFMT, PPP2R3C, MAN1B1, IRS1, FBXO7, CLSTN2, IGF2R, TCF4, RIOK2, TIMP1, ADIPOQ, UGP2, DONSON, CECR2, FLCN, DHH, PRDX2, LMBR1, NSUN2, TBC1D3B, FLII, LYN, WDR81, ROBO3, NEK9, HIVEP2, AKR1D1, POU3F2, GUCY1A2, PSMD11, SRF, NUS1, ARID1A, OR52E4, VAMP8, LCN1, MAPK3, PRPS1, PFKFB2, TPM2, MTHFD1, PFKL, NCALD, SBK1, NKX2-6, SPTB, APH1A, STAC3, MMP19, TSG101, MAOB, MAP1B, SLIT2, RB1, SLC6A7, PLK4, ZSWIM5, OGG1, LRRK1, PIGC, GABRG2, POLD1, XRCC1, SPP1, SNX14, BLM, NDUFB1, GTF2H5, SLC12A2, RPGR, ELOVL6, BAX, GNPTAB, MIS12, GCH1, KGD4, LIN7B, VANGL2, ITPR3, LEP, RPS27, SCARB2, KCNAB2, SGTA, SLC10A7, RPS16, CNKSR2, WDR26, RASSF2, MTRR, NDEL1, DACT1, MYO1C, PNPO, TRIM2, YBX1, MFSD8, FANCA, LRP6, MAPK8, PECAM1, PIK3C2B, DDX3X, BLK, WNT16, UBE2A, PIGL, AMFR, ICAM1, CCDC57, PERP, PAFAH1B1, ABCA3, PLAUR, FHL1, HDAC4, TBCD, MTM1, ZNF248, CBLB, IFT54, GATM, REST, TNFRSF1A, SYT12, PKHD1, EIF2B5, INPP5D, LST1, MTAP, LRRC56, PSMD12, GGT1, GUSB, FBN1, TRAF7, HES5, PDYN, NUP155, TRAK2, NUP62, GPC4, ATRX, ZP3, TIMM8B, RNASE3, CASP1, CA8, VIP, SMARCC2, FLNA, BNC2, EED, OAZ1, ACTL6B, TNFSF13, CABP4, FLI1, FGFRL1, FZD6, CASP2, MDK, PCMT1, INS, PPP2R5B, TRPV4, SHANK3, SRGN, BAD, SDC1, SMCHD1, LPIN3, MYH10, STUB1, TSEN54, PABPC1, NDUFV2, TLR9, SLC2A8, INSIG1, CCL19, CUL3, ACVR1B, PPIA, GNAQ, PLN, DDO, CD40LG, ROCK1, TTC8, PIGT, SQSTM1, JMJD1C, FBXW7, SMO, SLC9A7, PHF21A, VCL, OSBPL3, RPS4Y1, UBQLN2, ERCC2, DRC4, WAC, EIF2B4, GDNF, FBXW11, PIGH, ACTG2, MRAS, STK39, UBE2T, TDG, ADARB1, CDKN2A, ZIC2, PRR7, RBBP7, RBM8A, CALM3, MEFV, EXOSC1, B3GALT6, ATP8B2, COX4I2, EBP, BIN1, JUN, PPRC1, ANKRD16, ANKS1B, PDHX, CD81, TRIM54, ACSS2, HOXD11, VEGFA, MEN1, TRIP12, ST14, PINX1, AHI1, HCCS, FXYD2, TSC1, TNFRSF13C, PARS2, SSH1, YWHAZ, OXA1L, CTBP1, CXCL11, SELE, MAPK1, TLR3, TACR1, LCK, PARD6B, COL6A2, SPHK2, GUCA1B, F11R, COL14A1, SLC25A34, SRC, ALK, POLDIP3, AFF4, MAPK8IP2, DCTN1, CCNB1, ITPKA, OR11L1, RPS2, TUBB2A, RGS4, CXCL5, CHRNA3, AGPS, IGFBP5, IGF1, SMPD3, CLCN7, NR3C1, PARN, EXT2, TLR4, PTK6, COMT, WNT10B, LARP7, LRRC32, PIK3CB, MAPK8IP1, SULF2, ARRB2, ITGA2B, POLE, USP7, POLDIP2, PDGFD, TMCO1, CTDSPL2, ATP1A4, VRK1, LGALS3, PSMB2, SERPINE1, CSF2RA, PEX1, FRMPD4, PTPN2, ALX3, FXN, PRP4K, MDH1, KLF9, RPS24, PPT1, PSMD3, SLC8A3, CHFR, GNAT1, ARF3, STOML2, REEP6, RIMS2, RFWD3, CAV3, MAP2K6, PPARD, BBC3, HMGCL, CBX8, MAP4K4, F5, RPL10, ZNF687, LGALS9, MGST1, TYMS, MAGEF1, KLHL20, GDF5, PIP5K1C, ISG20L2, DMGDH, TRPV1, TRIP13, STIM1, ATP2C1, ARHGDIB, AURKA, OR10H3, ARID4A, ATR, IL15, IGFBPL1, CTH, SLC6A20, IFT57, WIPF1, RSAD2, UGT2B4, AMMECR1, ITGA7, ECHDC2, ACTN4, HCFC1, SYNJ1, MNDA, ACOX1, REV3L, OBSL1, DISC1, HK2, TAS2R39, LCMT2, SLC25A1
